Source: Rummagene, which extracts columns of genes from supplementary tables. Genes are given as human symbols even where the study used another organism, and not in the table's order.

Genes (20): GPC3, PTGDR, PCOLCE2, NNMT, MKI67, SLC6A19, HBA2, BIRC5, P2RX2, OLFM4, MEDAG, HLA-DRB1, HLA-DRB5, MT1G, PI16, ZBTB16, YBX2, CD248, FOS, HELLS
Column: BMRI2018-2617432.nxml--Unnamed_0
Caption: displayed in Figures 1 and 2, respectively. The top 20 DEGs were shown in **Table 2**  Top 20 DEGs in STCCD248GPC3HBA2MEDAGNNMTP2RX2PCOLCE2PI16SLC6A19ZBTB16HLA-DRB5YBX2OLFM4HLA-DRB1FOSMKI67MT1GHELLSPTGDRBIRC5

Paper: PMC6112260
